Paper: PMC4899015
Gene lists read by software from the paper's tables and supplementary files (Rummagene). Names were converted to human gene symbols, whatever the organism studied; row order is not kept.

Column: or-36-01-0072.nxml--Gene
Caption: The mRNA expression levels were detected as previously described (5) using specific primer sequences (**Table I**)  Gene primersLgr5c-mycCD117Bmi1ALDH1CD133PD-L1CD24GAPDH
Genes (6): ALDH1A1, CD24, CD274, GAPDH, KIT, PROM1
